Gene lists read by software from the paper's tables and supplementary files (Rummagene). Names were converted to human gene symbols, whatever the organism studied; row order is not kept.

Genes (16): ANGPTL6 ATM CHEK1 CHEK2 DDB2 EGFR GADD45A GADD45G HNRNPA2B1 MRE11 MYC RAD50 THPO TP53 XRCC5 XRCC6
Column: OMCL2017-3708048.nxml--Genes_symbol
Caption: for manufacturing control (18S rRNA), housekeeping genes (EGFR and HNRNPA2B1), and genes of interest (**Table 1**)  The target genes for real-time PCR analysis. The gene information was obtained from the website of National Centre of Biotechnology Information (NCBI). The gene sequence primers were selected from TaqMan Assay by Life Technologies, Applied Biosystems (2012) based on the reference sequence number and correct assay ID18SEGFRHNRNPA2B1CHEK1CHEK2TP53MYCGADD45AGADD45GRAD50DDB2XRCC5XRCC6ATMTHPOANGPTL6MRE11A

Paper: PMC5350423
